Paper: PMC12289921 (part 5 of 13)
Source: Rummagene, which extracts columns of genes from supplementary tables. Genes are given as human symbols even where the study used another organism, and not in the table's order.

Column: 41467_2025_62099_MOESM4_ESM.xlsx-CC-885-Gene_Symbol
Genes (925): CORO1A U2AF2 BUB3 CPSF7 CCT6A COPG2 EXOSC1 PARK7 PAFAH1B1 LMNB1 PHB1 HNRNPA2B1 EIF4A3 SPTBN1 SRSF7 H2BC4 P4HB THOC3 NPM3 RPL12 EIF4E2 CSDE1 PFKM TRIP13 CAPRIN1 IDH3A PLRG1 SMC3 TPX2 CNOT9 MCM5 VPS4B DEK KARS1 XPO5 EXOSC6 ADAR CTBP2 LDHB SRPK1 MAT2A SRSF3 RPS16 RBMXL2 SUCLG1 NSMCE3 HNRNPL DDX1 SMNDC1 APEX1 NUBP2 EIF2A ANP32B HNRNPDL PPP1CA RFC4 CCT3 RPS28 TFAM NTPCR SEPTIN9 YWHAB H1-3 COX6C PSME3 HSPA1A SLC25A5 HSPA1L SUPT16H EEF1B2 PDLIM5 RPL14 RPL10A USP7 ACIN1 ABCF2 SRRM2 PSMC2 CSTB RPL32 SDHA RFC2 LIG3 RPS2 COPE STIP1 SRP9 PSMD4 WDR74 SMARCC2 MCMBP NDUFS6 EEF1A2 PGD TARS1 HSP90B1 EIF4G2 YWHAE BYSL YWHAZ NOLC1 EIF2S3 COPB2 SDHB PPA1 EXOSC8 POLR2E RPL23A IQGAP1 DDX17 NUDT21 FRG1 PSMD8 NDUFA10 SRP14 RPS3 UMPS ELOB KHSRP RNH1 EML4 UBXN1 ILF2 EED PCNA LRRC47 GMPS ACSL3 MAP7D3 RPS24 PSMA3 HSP90AB1 SH2D1A FDFT1 ATP5F1A WBP11 MTA2 PYM1 NOP2 MRPS28 ATP5PO H2AZ2 H1-5 LMNB2 EEF2 RPS26 PWP1 PRPF19 ARF4 GART RPL7 PHB2 DDX24 RPL11 RRP9 POLDIP3 ACTG1 PSME2 YARS1 MRPL11 HNRNPCL3 CRBN EVL SERF2 OLA1 CPSF3 TBL1XR1 HNRNPA0 PPP6C FEN1 PSMD6 TSLIG2 PSPC1 RAC2 CGGBP1 RPL3 MYL12A ZC3HAV1 CHLSN GATAD2A KIF2A DNAJC10 MDH2 EXOSC10 SRSF1 SNRNP40 POLR2C PSMD7 NONO HSPA5 MKI67 RPL21 NDUFAF3 RPL7A NIPSNAP1 GAPDH FBLL1 MRPS26 ADA IDH3B NUP98 SUCLA2 SYNCRIP DRG1 SERBP1 COXFA4 RPL3L CASP14 RAB11A DHX15 NDUFV1 MTHFD1L EIF3D CDC45 PRPH COPS4 PSMA4 MYB WDR77 AFG2A ARHGEF2 PABPC1 NUP153 NOP58 CBFB DNAJB11 RPS15A PCNP RFC5 MAD2L1 H2AX PSMC4 PPM1B WAS SIVA1 CAND1 SSRP1 RPS15 LCP1 AKR1B1 TCP1 PSMC5 PAICS ARPC2 TUBA1C MAP4 RPL9 HNRNPU RPS29 PSMD1 MRPL16 DSG1 RPL18A CIRBP HNRNPUL1 C8orf33 PPP1CB KNOP1 SETSIP NASP RPL38 NUP37 VAT1 DNAJA1 MBNL1 MCM7 EBNA1BP2 DDX39A HADHA RPL27 CDKN2AIP NSF PBDC1 RB1 CCT5 EIF4E SF3A2 SH3BGRL PRDX6 ELAVL1 RARS1 NUP50 GRAP2 PSIP1 SNRPD2 SLC25A6 PRPF8 FLNA HMGN5 RBM3 YBX1 CPNE1 DDX6 ZFR ANXA6 HSPA4 FASN EIF2B1 G3BP1 CLPB CUTC CNP RANGAP1 RPS20 DHCR24 PSMA7 RCN2 TUBA3C CCT8 NUCLEOLIN TAF15 PSMD9 ACLY RPL15 SNRPB ADSL ARPC3 LLPH DNAJB6 SSB AHSA1 EEF1E1 RPIA RPL10 KDM1A PRPF3 IPO7 TRMT10C TRIM21 SEC13 IK COPG1 POLD1 PINX1 ENO1 CALR HTATSF1 RPS8 HAT1 RBM14 EIF6 DDX18 MORF4L2 RBM17 CS CALU GAR1 LSM4 VPS35 DDX50 HNRNPK PSMD2 RPS23 PRDX3 RCC1 SCCPDH RPLP0 CTNNBL1 MAX THEMIS BUD31 ACSL4 HNRNPUL2 RBM39 HSPA9 ALDOA MYL6B XRCC6 PSMC6 ENSA CSE1L IGBP1 ATAD3A G6PD RPS4Y1 MSI2 CSTA NOP10 CLTC DNAJA2 PDIA4 ANP32A PSMB2 CSNK2B EIF2S2 STMN1 MACROH2A1 TUBB RUNX1 POTEE WDR5 DLD ACTR3 ARHGDIB PPIH SF3A1 PARP1 RSL1D1 WDR48 RPL5 H3-7 MATR3 CAPN1 HNRNPF PSMD11 STOML2 MCM6 VIM PSMD3 MYH10 CDC5L ERP44 RPS14 HSPA6 GFM1 EIF2S1 TPM4 NACA MORF4L1 SKIC8 XRN2 ALDH18A1 NAP1L4 G3BP2 PPP2R1A GRWD1 RAVER1 RBM34 RAN RRP1B SMC1A SF1 TCF7 PHGDH PRPF4 PNN MRPS23 PDIA3 SFPQ FAM120A SAE1 AHCY HPRT1 RALY SARNP PUF60 RTRAF PSMC3 YTHDF2 RPL8 SRP72 HSPH1 PSMG1 RAB7A CACYBP GALK1 PIN4 MSH2 SNU13 COX4I1 FKBP3 TRIM28 MRPS12 VAV1 MCRIP1 CAPZA1 AIFM1 HSD17B10 STAT3 SEPTIN6 RBBP4 RPS25 PDHB EIF5B RNPS1 HCFC1 LSM8 GNAI2 DDB1 DDA1 RPLP2 U2AF1 ARPC4 MRPS7 EZR EIF4H RPS27L CHTOP RPS7 FABP5 RPL37A NDUFA6 HSP90AA1 RPL35A EEF1G TPD52L2 RPL34 CAT STAU1 SUB1 SRSF9 HSPD1 ARGLU1 MRPL58 COPA RPS18 EIF5A SMC2 FMNL1 ARHGDIA STRAP MAPK1 RBM10 MYL4 PCBP1 PELO DHX33 NOP56 SLC25A4 SNRNP200 RPS19 SET GNB1L THRAP3 RPL13 FYB1 EDF1 ABCE1 PDS5B ACTL6A RBM4 RAP1GDS1 ATXN2L NDUFA7 PHF6 SART1 NDUFS1 EEF1D RNF2 MTHFD1 PRMT5 VBP1 DARS1 CCT2 NIFK RPL17 CDK1 SNRPA RPL36A MCM4 AASDHPPT UHRF1 ANXA1 NDUFS3 METAP1 NOP16 TUBGCP2 SEH1L RPL36 LRRC59 MRGBP ZNF207 XRCC5 HNRNPH1 AIP PPP2CB HDAC1 ACAD9 DYNC1I2 TPM3 RCC2 TUBB1 EMG1 PRMT1 TKT GFPT1 NOP14 VCP PRPS2 DSP NDUFA9 RPS11 RPL31 RPL18 EIF3B CCT7 USP5 BANF1 JPT1 KHDRBS1 HADH PFKL EIF3I SLBP PPT1 HK2 NSUN2 IDH2 SEPTIN7 HSD17B4 NUP155 SLX9 KPNA2 PSMC1 EIF4A1 PCBP2 IGF2BP3 RO60 PRPF6 PRDX4 PEBP1 RANBP1 RPL23 MRTO4 WDR82 NHP2 CAPZA2 FBL RTF1 UCK2 GTF2I MCM2 PPP2R2A NAP1L1 TIMM44 DNAJC8 CTBP1 POTEJ C11orf98 DDX21 CCDC124 PDIA6 PAM16 TARDBP RPS6 YWHAG NXF1 DDX3X PABPC4 FARSA FUBP3 PDHA1 SNRPA1 RPL19 RPL28 HNRNPAB PCLAF LDHA RPL35 SLIRP PLEKHA2 FKBP5 GLUD2 HRNR CFL1 DCTN2 MTHFD2 IKZF1 DAZAP1 NAT10 BCLAF1 PFN1 HSPA8 C1QBP DECR1 EPRS1 ZRANB2 DNAJB1 IMPDH2 ECH1 TUBA1A FMC1 NARS1 HNRNPA1 USP39 SRPRB CAPZB STRBP DNAJA3 ERH RPS10 IFI16 DNAJC9 EWSR1 PRRC2C CHAF1B MRPL14 DDX47 ZAP70 NAA50 RBM15 MTDH BAG2 ANXA5 HSPA14 MTREX MARS1 SLC3A2 SMARCA5 HMGB2 CCAR2 TPI1 N4BP2 MCM3 TIMM50 PGAM5 RBM28 SLC25A3 PSMA6 LRRFIP2 MYL6 TSLIG3B NOL7 SRM HSPE1 ATP5F1B FARSB EIF3H GSTP1 PRKDC YWHAQ RDX RPS4X SMC4 FUS CDC73 NDUFAF2 YBX3 RPL26 HP1BP3 LCK RPF2 DNAJC7 KRR1 RBBP7 ENY2 RPL24 DUT PHF5A APOL2 MSH6 VPS4A DSC1 ERGIC1 PA2G4 PGK1 SAP18 DDX5 PFDN2 ATP5F1C TCOF1 SND1 PDS5A CHCHD3 NUP93 ABCF1 GNAI3 STK39 TCERG1 RBM8A SHMT2 RPL13A ARPC5 MSN TUFM CTPS1 TUBB2A DHX9 POLD3 HNRNPD CRIPT RPL6 EXOSC7 CTSD RPP30 TMPO VRK1 PSMA1 CFAP20 PABPN1 IARS1 PSMB1 DDX41 VARS1 NUDC RUVBL1 PPM1G RBM22 RPS21 DKC1 ARPC1B TRIR RBMX AGPS WIPF1 RPL27A CNBP ILF3 PCMT1 HNRNPA1L2 RPS4Y2 HMGB3 RPS3A NUSAP1 CPSF1 SF3B2 PDAP1 SYNJ2 SF3B6 HNRNPC ZNF22 HSDL2 MYH9 ZNF346 RFC3 CALM2 MCTS1 ETF1 TRA2B DIMT1 RPL30 RUVBL2 CDK5 LARP4 ME2 HNRNPM ACTR2 TRMT112 ARCN1 SRP68 GTF2B TUBB4A CCT4 RPS9 GLYR1 H1-10 TOMM34 DDX39B DPYSL2 SRSF6 PSME1 PFKP HSPBP1 XPO1 NDUFV3 SKP1 EFTUD2 SART3 LARS1 LRPPRC WDR1 PDCD2 RPS12 GANAB SNRPB2 FUBP1 SF3B1 CSNK2A3 RPL4 DCXR KPNB1 NMT1 HDGF DDX52 SNRPD1 GMPPB CLPX NUB1 RPSA SPTAN1 JUP CAD RPS17 DDX23 RRM1 PRPS1 EXOSC2 MED20 RACK1 DERPC SNRPD3 SMARCE1 PTBP1 ECHDC1 RPS5 NRDC HNRNPA3 TOP1 SF3B3 PPIB CBX3 CCDC86 SLTM HELLS UPF1 HNRNPR H4C1 MAGOH CAP1 EIF4G1 PTMA NPM1 HADHB NME1 RTCB PKM PSMA5 SMU1 SRP54 PPIL1 NUMA1 POLR2B HDAC2 RPS13 MYO1G PRDX2 CDK6 GRB2 TUBG1 DLST EXOSC4 COPB1 RAE1 SNW1 ALYREF

Column: 41467_2025_62099_MOESM4_ESM.xlsx-CC-92480-Gene_Symbol
Genes (962): RPS3 HNRNPA1 RPS9 GTF2I GMPPB PYM1 NUP37 SMC2 RTCB PPIL1 DCTN2 ARPC2 RPS5 YWHAZ STK39 FASN ACIN1 SNRPD2 PKM EIF4A1 NMT1 HNRNPR GSTP1 APEX1 RPIA NDUFS3 NXF1 ATP5PO CCDC86 CDK6 PSMC4 TPX2 EIF4A3 SMC1A EXOSC7 PSMD6 PSMD7 RAN RPS15 GFM1 G6PD LIG3 RBM39 HNRNPA0 UBAP2L NOP58 SIVA1 HSPA5 POTEJ RSL1D1 RCC2 YWHAB SRSF1 AIP NUP50 NOP56 NUDT21 CIRBP PSIP1 CBFB PFDN2 ANP32A CCT6A XRCC5 PLRG1 MYH10 RBM17 G3BP1 CAT NOP16 CAPZA2 CTPS1 SPTBN1 SEPTIN9 GRAP2 PCBP1 DNAJC8 TCOF1 SARNP SPTAN1 DSP ACTR2 MDH2 DDX3X PWP1 G3BP2 PAICS ALYREF CGGBP1 CALU RCC1 LARP4 TAF15 PRPF6 RPS25 DAZAP1 CLPX ZC3HAV1 TRMT10C RPL35A DNAJB1 PSMA6 PARK7 STMN1 EEF1G LRRC47 HTATSF1 SRSF6 ALDH18A1 TARDBP EIF4B THRAP3 SDHA MRPS7 IGF2BP3 WAS MATR3 RUVBL2 TCERG1 PSMA5 RPLP2 RBM4 GAR1 PPP2R2A CASP14 EVL COPB1 MYH14 SF3B2 ERH SART3 RUNX1 ATAD3A U2AF2 DDX23 FUBP3 NDUFA6 PCLAF LASP1 RACK1 MRPS26 USP39 HSPBP1 PFDN6 RBM15 C1QBP ANXA5 EWSR1 TIMM44 SNU13 WTAP METAP1 CNBP IGBP1 SNRPD1 LMNB2 RPL11 ATP5F1C ARPC3 RPS10 RAB7A CAPZA1 RFC5 RPL15 ECH1 HNRNPA1L2 SRSF7 RAP1GDS1 CAD NOP14 NUP153 NDUFA10 FEN1 TUBGCP2 TRA2B SEH1L FDFT1 RBM34 SRM EFTUD2 UPF1 EIF2A MRTO4 YARS1 PSMD11 RAE1 WIPF1 UBA1 PRPF8 MRPL16 HNRNPL MCTS1 TPI1 AFG2A ZNF22 NME1 RPS13 PDIA4 SNRNP40 IKZF1 DKC1 MTHFD1 NPM3 IFI16 ANXA1 SF3B6 DYNC1I2 EIF4E2 WDR82 RPL3 PRDX3 RPS20 ARPC4 SNRPB MCM2 PPP6C HNRNPF CHCHD3 RPS23 NSMCE3 PSMD4 PPM1B DHX33 MYL4 RPL7 RPS24 EIF2S1 PGK1 PSMC2 NIFK CLTC IQGAP1 MCM3 COPA PUF60 MAP4 ACAD9 MTHFD2 EIF2S3 IDH3B DARS1 SFPQ AASDHPPT PRPF3 HADH DERPC DNAJA2 C11orf98 CDK5 HNRNPUL2 ZNF346 H1-10 SSB SSBP1 U2AF1 SRP72 RPSA NIPSNAP1 MAX NTPCR EIF3G CORO1A RPP30 PDLIM5 EIF4G2 TKT WDR48 CS NOLC1 EIF3B VAV1 HDAC1 PHGDH SH3BGRL SNRPB2 YWHAG HNRNPC TCP1 GLYR1 SNW1 ACSL3 PCBP2 MAT2A CPSF7 NUCLEOLIN P4HB VRK1 THOC3 FLNA SMNDC1 NPM1 DHX9 HPRT1 HNRNPA2B1 FKBP5 DHX15 KIF22 ADAR GNAI3 DDX17 RALY TUBG1 SART1 EXOSC6 PBDC1 RPS2 FARSB COPE NACA PSMD1 GPI IDH3A TMX1 SRP68 SLC25A6 CAPZB RPS17 HNRNPD GNB2 ATP5F1A SRPK1 PRMT1 DUT CBX3 COPB2 CSTA ILF3 RARS1 PDHB HSP90AA1 MTHFD1L PSME3 TRIP13 WDR74 NUP93 LRRFIP2 CAPRIN1 PNPT1 PRPF4 RPL13A POLR2E NRAS WDR5 COPG2 SF3B3 KNOP1 HP1BP3 ABCE1 PBK NDUFV3 COX4I1 FAM120A HSP90B1 ETF1 RPL19 CCAR2 PSMG1 TUBB2A VCP PRPH HELLS TPD52L2 GALK1 DDB1 RPS18 RFC4 PINX1 RRP1B DDX18 GRB2 RTRAF MCMBP CRIPT PSMA3 FMNL1 APOL2 ARPC1B ILF2 DDX47 NAT10 PSPC1 RPL21 PHB2 DYNC1H1 SLX9 SMU1 WDR1 PFKL NAP1L1 HSPA1L DNAJA1 HSPA8 DNAJA3 PPIB HADHB EIF3H RPL32 MCM6 DSC1 PHB1 NDUFV1 SCCPDH RPS4Y1 PSMB2 GOT2 SERBP1 DIMT1 FUS RPS4Y2 RCN2 POLDIP3 LARS1 AAMP EIF5A RPL37A MRGBP HRNR PFKM ZRANB2 CRBN PDIA3 NUBP2 LRPPRC DDX24 ABCF2 NSUN2 HNRNPK RPL6 LLPH ACLY LRRC59 PSME1 AHSA1 PABPC1 SF3A1 SF3B5 SHMT2 TUBA1C HNRNPU SYNJ2 CDC5L SLC3A2 GNB1L RPL18 HNRNPAB PCNA PFKP CACYBP FBL TSLIG2 DEK RPS28 MCRIP1 BUB3 PDS5A DDX39A CPSF1 NRDC RBM14 VARS1 RPL14 RPL4 TRIR PHF6 EIF6 SMC4 CCT3 PRRC2C HSPH1 HNRNPH1 PRKDC DDX21 NUSAP1 TUBB MRPS28 EED PEBP1 SERF2 ME2 HNRNPM BYSL DHCR24 NARS1 CTSD BANF1 PSMD8 NUP155 LCP1 TRIM25 GRWD1 PPP1CA RPL9 RPL24 RCN1 YBX1 DPYSL2 RPS15A PRDX4 POTEE CTBP2 IARS1 DNAJB11 TUFM XPO1 PAM16 ZFR RPS8 STIP1 PDAP1 KPNA2 HNRNPCL3 OLA1 PARP1 MYL6 RPL28 RPS19 EZR MTREX HDAC2 GAPDH SUPT16H SAP18 TCF7 SLBP KHDRBS1 MRPS23 MKI67 PGD CSTB RPL3L CCT2 SRSF3 DDX1 PRPS1 YWHAE RBMXL2 WDR77 RPL35 PPA1 ANP32B KHSRP RPS16 NOL7 PSMA4 PRKRA C8orf33 RPS3A ANXA6 PSMD9 VIM TRIM28 PDIA6 CCDC124 PCMT1 DCXR ABCF1 EIF5B RBBP4 CSE1L CALM2 PGAM5 STAU1 PPT1 EIF2B1 GANAB STAT3 ACTG1 RPF2 MYB SRPRB EIF3I PDS5B FXR1 MED20 UCK2 NSF LCK RBM22 NAA50 HADHA EXOSC4 TCEA1 AKR1B1 LSM4 HNRNPH2 ENY2 HSD17B10 ARHGEF2 MRPL58 KRR1 RBM28 PTBP1 RUVBL1 NAP1L4 BCLAF1 CNOT9 FBLL1 HSPA6 PA2G4 ADA RBM8A IMPDH2 PSMC5 EMG1 PRRC2A RRP9 NUMA1 COPG1 RAB11A STRAP SLIRP MCM7 COPS4 ARF4 MCM4 RPL34 TFAM MRPL11 PRPS2 PDHA1 SNRPA PPP2CB RPS27L HSD17B4 VBP1 RNF2 HMGN5 CDK1 RPL23 RPL23A ARPC5 TUBB1 PSMC1 COX6C ARCN1 CPSF3 RPL10A SRSF9 COXFA4 CDC45 PRDX6 CHLSN FARSA MSN SRP9 NOP2 NOP10 SUCLG1 PABPC4 ACSL4 SSRP1 RPS12 SF3A2 CPSF6 HMGB3 RPS6 NDUFAF3 PAFAH1B1 YTHDF2 DDX39B SRP54 AGPS RPS14 CPNE1 RPL38 PSMC6 RFC3 MSH6 RPS29 DDX6 HNRNPDL RAVER1 CCT8 PPP2R1A MAPK1 USP5 TBL1XR1 HK2 HDGF PELO PRMT5 HSPA4 POLR2C LDHA DDX52 TPM3 WBP11 RPL27A RPL30 MORF4L1 NUB1 RPS21 RBM3 GMPPA DNAJB6 RPL7A H1-3 USP7 TRIM21 THEMIS HCLS1 CCT4 MYL6B NUP98 RAC2 EEF1B2 MYO1G BUD31 DLST CFAP20 ALDOA CDC73 CSNK2B HSPE1 RNPS1 SLC25A5 RPL13 EEF1E1 JPT1 ZAP70 SRRM2 ADSL CSNK2A3 TPM4 HNRNPUL1 GMPS ERP44 RPL31 PRDX2 NDUFAF2 FKBP4 RPL36 PSMA7 RFC2 HCFC1 DYNLL2 LMNB1 JUP VPS35 RBM10 GFPT1 CNP POLD1 DDX41 SEPTIN6 N4BP2 NASP PSMA1 XPO5 MCM5 EML4 RPL18A HMGB2 IPO7 ELOB PFN1 VAT1 CDKN2AIP SNRPA1 ARHGDIB GTF2B HAT1 TARS1 ERGIC1 HSDL2 SH2D1A NDUFS1 RRM1 EIF2S2 TUBA1A EPRS1 CUTC GNAI2 POLR2B LSM8 RPL26 MORF4L2 RANGAP1 MRPS35 SKP1 UBXN1 TSLIG3B DNAJC10 DECR1 ARGLU1 EDF1 DDA1 RPS26 DNAJC7 EEF2 DRG1 FABP5 SMARCC2 TRMT112 TUBA3C MRPS12 FYB1 PTMA GATAD2A H4C1 PPM1G ECHDC1 YWHAQ SDHB AIFM1 H2AZ2 SAE1 AHCY KPNB1 CCT7 EEF1A2 BAG2 SND1 TMPO NDUFA7 CAPN1 H3-7 CHTOP CALR SNRNP200 DDX5 MANF ATXN2L LDHB EIF4G1 PSMD3 RPS4X PPP1CB CAP1 CFL1 MBNL1 SMARCA5 SEPTIN7 KARS1 RPS7 FRG1 MYL12A SYNCRIP EIF4H STRBP GART RBMX FMC1 SNRPD3 EXOSC1 NDUFA9 MRPL14 RPL17 PHF5A ZNF207 PLEKHA2 PIN4 RPL8 CLPB ACTL6A SMC3 DSG1 MTA2 RO60 EIF4E PSME2 PSMC3 CAND1 DLD CTBP1 SUB1 IK RPS11 SMARCE1 SF3B1 ENO1 SLTM EXOSC2 HNRNPA3 EEF1D CTNNBL1 KIF2A RNH1 MAD2L1 RANBP1 SF1 NHP2 DDX50 EIF3D RPL12 XRN2 EBNA1BP2 TOMM34 TUBB4A STOML2 NONO PSMB1 SRP14 H2BC4 PABPN1 FKBP3 SLC25A4 RPL5 HSP90AB1 ENSA SET MAGOH HSPD1 POLD3 MARS1 UMPS FUBP1 MTDH SKIC8 RDX MACROH2A1 PSMD2 MYH9 TIMM50 RPL36A UHRF1 RB1 STEEP1 TOP1 VPS4A XRCC6 MAP7D3 ACTR3 H1-5 HSPA14 ARHGDIA NUDC SETSIP HNRNPH3 PNN CHAF1B MSI2 GLUD2 NDUFS6 PPIH RPLP0 KDM1A RPL10 PDCD2 YBX3 ACTR1A RPL27 SUCLA2 DNAJC9 MSH2 ELAVL1 LYAR SEC13 EXOSC10 CSDE1 HSPA1A SLC25A3 EXOSC8 H2AX CCT5 HSPA9 PCNP ATP5F1B IDH2 PRPF19 RTF1 RBBP7

Column: 41467_2025_62099_MOESM4_ESM.xlsx-CC-90009-Gene_Symbol
Genes (1101): RRP1B IKZF3 NMT1 MRPL2 RPL35 SEPTIN7 MAPRE1 AASDHPPT DDA1 KHSRP HNRNPDL RPS29 KNOP1 ZC3HAV1 PATZ1 RACK1 LSM4 CCDC124 MTDH DNTT EEF1G SYNJ2 CIRBP LIG3 SERBP1 XPO1 RAN ATP5PD NOL7 COPS3 RPP30 IGF2BP3 CHAF1B CWF19L1 RPS15 DNAJC7 MYL4 PTMA ACSL4 MSN NUMA1 RBM15 SARS1 SH3BGRL PRRC2A RPS28 CTNNBL1 CDK5 LYAR PAICS RPL18A PRDX3 TUBB1 SPTAN1 PIN4 CACYBP PRPF4 EDF1 ENSA SRSF6 EIF5A FDFT1 HSPA9 NPM1 ARGLU1 MRPS18A YWHAQ AFG2A GANAB DDX5 MYH9 HADH USP7 CRIPT NSUN2 PRKCSH HNRNPC CLTC RPL24 RPL18 WDR1 HNRNPU LLPH PHF5A AGPS HNRNPA2B1 COXFA4 MED20 CFAP20 RBM3 TIMM13 TCP1 IARS1 PSMD12 MTREX RPS27L PRPF3 RBM4 COPB2 ERP44 NAA50 TRMT112 PSMD6 RPL38 MRPS35 FASN TPI1 EML4 SF3B6 DDX24 KRR1 PSMB9 RPL35A RBBP7 RBM10 RPL3 RPS19 FYB1 EEF2 GRWD1 YBX3 KARS1 DKC1 HSPA1L IPO7 TUBA1C PCBP2 ZNF346 APEX1 TKT NDUFS6 CC2D1A EIF2S3 GDI2 SF3B2 UBAP2L PAM16 RPL28 ERGIC1 ATP6V1B2 MATR3 RPL34 MACROH2A1 NDUFS3 ARPC5 CAND1 NUFIP2 ANXA1 PGD RPL5 PSMD3 ADH5 MRPL14 MYH10 SIVA1 TRA2A UNG NDUFA9 RBM28 CAD CANX CCAR2 JPT2 MTHFD1 FARSB RPS23 RNH1 RPS9 QARS1 RPL27A SUB1 RPL36A PSMD11 RPL11 RBM8A RBIS GFPT1 NDUFS2 PFDN2 HDAC2 RDX RPS6 AHCY EIF1AY ACTL6A API5 CAPZA1 PFKM EPRS1 DBN1 PSMD8 YBX1 FBL PSMD4 RUVBL1 SKP1 WAS CLPB FUBP1 EIF3E NUP37 CLPX STEEP1 NOP16 XRCC5 HNRNPR DCAF7 MCTS1 LMNB2 DNAJC10 ATP5PO GOT2 ZAP70 F5 CORO1A NDUFV2 PSMA6 RPL10 HNRNPUL1 HSPA1A SSBP1 NPM3 RPL32 RPS3A RTF1 AKR1B1 RPL7 WTAP SRP54 SRRT MYL6B PA2G4 NDUFAF2 KPNB1 HSPE1 DIMT1 ACTG1 HNRNPD NUDT5 RTRAF VAV1 PGK1 P4HB NUP155 CCT8 RPL13A NHERF1 HSP90B1 SRSF1 PCBP1 RPS14 ATP5F1B SLC25A4 FAM120A RPS8 CAPRIN1 SETSIP XRN2 SEC23B HSPA5 RPLP0 RPL21 RPL30 HTATSF1 MYL12A CWC15 TRA2B RPL27 CSDE1 HNRNPA1 DNMT1 CS IQGAP1 ARPC3 PSMD1 CRBN NOP14 FKBP5 SLC25A6 ETF1 NDUFV3 NOLC1 HSDL2 PFKL SRRM2 ENO1 PPT1 RPS3 SFPQ MKI67 RPL14 LDHB SEH1L RAE1 COX5B RPL10A H3-7 RPL7A ADSL DNAJB11 ANP32A HSPD1 DSP TUBG1 DNM2 PSME1 DNAJC2 NOL6 GSK3B CALU RPS7 ECH1 DPYSL2 XPO5 EFTUD2 POLD1 KPNA2 EEF1D HRNR COX4I1 RPS20 PHB2 DHCR24 TCF7 RUNX1 RPS2 SERF2 RCN2 PHB1 XRCC6 HAT1 PSPC1 RARS1 PEBP1 RPL12 PSMC4 NIFK POLR2B RBM22 DHX33 PABPC1 NUP153 CDK1 NUSAP1 ALDH18A1 H2BC4 TUBGCP2 MRPL16 DDX50 PFN1 DNAJA2 PARK7 CDC45 NARS1 RPS21 FLNA TCOF1 SUPT16H SYNCRIP EWSR1 COPS4 ANXA6 PSMA7 OXSR1 POLR2C HCFC1 ZBED3 PUF60 PPM1B BCLAF1 CENPV PRPS2 ATP5F1A HSPBP1 CCDC86 GAPDH MARS1 BYSL SAFB CSTB N4BP2 RPL15 RRP7A RPL3L HNRNPUL2 PPIB LENG1 PCMT1 SMARCC2 PSMA4 NTPCR SDHB EIF3B FEN1 DERPC RPS13 HPRT1 TRIM28 PSMC5 DUT MAX RNMT RPS24 ENY2 EIF4E2 YTHDF2 NME1 HELLS STRBP MRPL11 ECHDC1 NAP1L4 CCT6A SLC25A5 ARPC1B RAVER1 MARK2 CCT7 RRP9 SAE1 CALR CTSD SF3B4 AIMP1 RPS12 CDC5L APOL2 MSH2 C8orf33 PITPNB USP11 TOP1 MCMBP CLTCL1 TRMT10C RB1 NOP58 CTBP2 SAFB2 RPS4Y1 RPRD1B NUP93 EXOSC10 ADAR RANBP1 TPM3 G3BP1 SLC25A3 SAP18 DLST C11orf98 CAPN1 RRM1 CBX3 ABCE1 SSRP1 PSMG1 RBM34 MCRIP1 CD3D PFDN6 IDH3A RPS4Y2 GNAI2 LRRC47 HSPA6 EIF4A3 STAT5B HNRNPA3 MTHFD2 NASP TPX2 HSPA4 SUCLG1 MYL6 GTF2I H1-3 NIPSNAP1 HNRNPA1L2 DSC1 PSMC1 ATXN2L LSM12 RPL19 DHX9 MCM5 TOMM34 RAB35 TARS1 MDH2 BUB3 G3BP2 HNRNPCL3 H4C1 PELO MAP4 PDIA6 JPT1 YWHAG EXOSC2 SMC4 RPSA MAPK1 PHGDH EXOSC8 PSMF1 HMGN5 EIF2S1 PCNA EED LASP1 IGBP1 HCLS1 SF3A2 UCK2 ATP5F1C GART ACSL3 EIF1B RCN1 YARS1 SUCLA2 MYEF2 LRRFIP2 FMC1 EXOSC6 CNOT9 TCERG1 CDV3 CNOT1 RPS16 EIF4H RPS18 ACIN1 NOP2 AIP VASP COX6C PRPF6 RTCB UHRF1 PBDC1 EIF2A NAT10 HNRNPH3 HSP90AB1 RFC3 FXR1 DECR1 PTBP1 TUBB4A HSP90AA1 SNW1 COPG2 SF3B1 HK2 MSI2 PSMB2 PLEKHA2 SMC3 GRB2 RCC2 PSMA1 RBM17 LARP1 AK2 PSMC3 THYN1 BCAT1 BUD31 MRPL58 STK39 RALY MRPS6 NDUFA7 TRIP13 GRAP2 VIM VPS35 RBMX TUBA1A PDIA3 PNN ARPC4 IFI16 NDUFA10 DDB1 RPS17 RPN1 EIF3CL MCM4 NDUFA6 NACA EIF4A1 NRDC TALDO1 SF3B3 BANF1 SRP68 MORF4L1 FBLL1 H2AZ2 GRSF1 RAC2 STRAP SRM YWHAB HDAC1 VARS1 GLUD1 SRPK1 RPL17 EIF5B WDR48 HSPA14 SF3A1 PFKP SRPRB ZRANB2 HNRNPA0 CFL1 PPP2R1A SRP72 RFC4 RBMXL2 VPS4B H1-5 SNRNP200 UBXN1 CHLSN RPL8 JUP DDX47 RAB7A HARS2 ERH RUVBL2 NDUFAF3 GTF2B VDAC2 TRIR DAZAP1 CHCHD3 GID8 ARF4 BAG2 POLD3 RPL26 TFAM DDX18 RFC2 MRPS23 GLYR1 PPA1 CTPS1 LIMA1 MYB VCP FARSA SEPTIN9 COPG1 UPF1 ARHGDIB EIF2S2 USP39 MDH1 DNAJB12 RBBP4 PSMB1 SNRPD1 PSMA2 FUBP3 TSLIG2 LDHA U2AF2 RPS11 PRDX4 CAPZB PYM1 SRSF9 NAP1L1 EIF4B SF1 COPE SNRNP40 DSG1 DLD PDHA1 RAB11A PPP1CB NHP2 CDC42 METAP1 PPP6C PSMC2 GSR PSMC6 SET DDX23 LMNB1 ACTR3 HMGB3 WDR5 KIF2A WBP11 MTHFD1L MRPL9 RO60 SMARCA5 PPP2CB VAT1 EEF1A2 ZC3H15 CAP1 MRPS26 CASP14 HDGF STAU1 ZFR HMGB2 RPL23 IMPDH2 TAF15 DNAJB1 LRRC59 ELOB SEC61B EIF4E DNAJA3 SART1 IDH2 MYO1B PRPF8 OLA1 DDX21 SHMT2 CCT2 ACAD9 EIF3G RBM39 ATAD3A CPNE1 RBM14 TUBA3C STOML2 TMPO PRPH RPL31 RPS25 LCP1 GLUD2 DRG1 SRP14 PHF6 VPS4A EIF3I TUFM PRPS1 AHSA1 EIF2AK2 KDM1A DNAJC8 RPL6 FKBP3 PRDX6 VDAC1 H1-10 KHDRBS1 EXOSC1 LARP4 CRKL NDUFS1 AIFM1 LRPPRC SMARCC1 DYNC1H1 VRK1 GPS1 MRPS18B ADA NXF1 ABCF2 FMNL1 MRGBP TIMM44 TCEA1 EIF3H HNRNPK GMPPB NDUFV1 EIF2B1 WDR18 SLX9 DEK PPP1R10 HMGA1 RPL37A NOP56 CPSF7 EMG1 NUB1 SH2D1A PRKRA RCC1 WDR82 MAGOH DNAJB6 MTA2 RPF2 RPIA PABPN1 PWP1 TRIM21 POLDIP3 SNRPA EVL SNU13 GTF2F2 CWC27 LSM8 CSE1L WDR77 TUBB MAP7D3 RPL9 RNPS1 SNRPD2 DCXR YWHAZ MAD2L1 ALDOA CAT GALK1 DDX17 CHD4 SARNP PRMT1 NSMCE3 MYO1G ZNF22 PSMD2 TLN1 FUS WIPF1 CPSF1 SRSF7 PPIH GNB1L SMARCA1 COPA DARS1 HSPH1 POTEE GMPS LARS1 MRTO4 BTF3 GSTP1 PPM1G ACTR1A YWHAE USP5 GNB2 TMOD3 TOP2B POLR2H RPL36 SELENOH ACTR2 PABPC4 CSTA MRPS12 PSMA5 ANXA5 PRMT5 DHX15 DDX1 NUCLEOLIN ALYREF EXOSC9 HADHB LCK C1QBP EEF1B2 CNBP RFC5 H2AX PPIL1 DDX6 PDLIM5 STAU2 NSF RPS4X ARHGEF2 MRPS28 SKIC8 ME2 SF3B5 CDKN2AIP SNRPD3 MRPL18 SLTM NUDC EIF3D CHMP4B EXOSC5 UMPS RPS15A IK SMC1A CALM2 THRAP3 COPB1 PSME2 DDX41 PDS5B ACLY HNRNPF SND1 CSNK2B CNOT2 RPL23A LAP3 TSLIG3B MRPS7 CPSF3 ZNF207 VBP1 PCLAF CHTOP RPS10 SMARCE1 DNAJA1 PGAM1 SART3 SRSF10 PDS5A GSPT1 SPTBN1 PSIP1 PCNP RPS5 POTEJ FKBP4 HNRNPM ARCN1 HP1BP3 EBNA1BP2 PSMD9 SMC2 PPP1CA PSME3 TRIM25 MSH6 POLR2E RSL1D1 HNRNPAB PPP2R2A HSD17B4 MCM6 TPM4 ABCF1 CAPZA2 PGAM5 PDIA4 GATAD2A WDR74 MAT2A SDHA DDX39A CCT3 SEPTIN2 CCT5 DDX46 CGGBP1 SEPTIN6 EXOSC7 NOP10 SNRPB GNAS RPS26 USP10 PSMD7 GFM1 NUDT21 EIF6 SF3A3 MCM7 EIF4G1 GNL3 EXOSC4 HMGCS1 RANGAP1 CDK6 RPL13 TIMM50 PKM SNRPB2 THEMIS DDX39B CNP STIP1 DDX3X PRKDC TPD52L2 CLTA NUBP2 CTBP1 ELOC WDR11 MBNL1 PBK FABP5 DYNC1I2 SNRPA1 IKZF2 SMNDC1 CBFB EIF3F HNRNPH1 PRPF19 FRG1 RPL4 HSPA8 SMU1 LSM14A PSMA3 PSMB7 HBS1L ILF2 GNAI3 IDH3B DNAJC9 HNRNPH2 HADHA ZFP91 G6PD PAFAH1B1 SRSF3 MANF HNRNPL ANP32B IPO5 SSB PDCD2 EIF3A ARPC2 EIF4G2 MORF4L2 ILF3 STMN1 SCCPDH GAR1 PPIAL4C MCM3 RPLP2 THOC3 GPI SLIRP HSD17B10 RAP1GDS1 CPSF6 STAT3 U2AF1 TBL1XR1 EZR NONO RPL22 DDX52 SLC3A2 GARS1 RNF2 CUTC ELAVL1 EEF1E1 TBCA CDC73 IKZF1 PLRG1 NUP98 SEC13 MYH14 PDHB SRP9 UBA1 DCTN2 CSNK2A3 CCT4 PARP1 NUP50 PDAP1 BSG SLBP CD2AP PINX1 PRRC2C TUBB2A PRDX2 TARDBP ARHGDIA MCM2

Column: 41467_2025_62099_MOESM4_ESM.xlsx-Pomalidomide_1uM-Gene_Symbol
Genes (1082): ACTR1A STOML2 RB1 GAPDH DDX47 RPL13A PRDX6 PSMD4 CAPN1 NRDC RPS13 CAP1 MANF ETF1 HMGN5 KPNB1 DDX41 CPSF1 CIRBP RRM1 PDCD2 LAP3 EEF1B2 RBM10 TPI1 FKBP3 C1QBP TRIM21 MBD3 PCMT1 PFDN5 SF3A2 RBMXL2 IQGAP1 RPS6 LRRC47 FARSB PDS5B SF3B2 CAPRIN1 SF3B5 ADH5 DYNLL2 MTHFD2 SLIRP PSME3 KIF2A TUBB EEF2 DUT PSMG1 SARNP TPD52L2 PPIL4 PSME1 WTAP POLR2C CSE1L EXOSC10 DIMT1 LYAR CAD CDK6 DDX1 CCT3 TRA2B CCT2 PDLIM5 PDIA6 VTA1 DNAJB6 EXOSC7 AIMP1 WIZ RPL22 PSMA6 CSTB AFG2A PPM1G LBR DNAJA2 EVL GNAI2 VAV1 SRP9 GTF2F1 GARS1 YWHAE LENG1 EIF3H HNRNPR RPL4 RPP30 EIF5B AHSA1 SDHA TCF7 EIF4A1 BUB3 ME2 FAM162A MCM2 CTBP1 NDUFAF2 RDX TBL1XR1 LRRFIP2 AP2M1 HSPE1 HELLS CAPZB RPS4Y2 POLDIP3 MCM6 USP14 CGGBP1 SHMT2 RANGAP1 SPTAN1 ABCF1 HNRNPH1 UBA2 MAP4 RRM2 MYB YWHAQ SARS1 BZW1 SLTM RPS3 FRG1 ATP5PO RPL38 SLC3A2 MCM5 GLO1 IGBP1 RBBP4 FASN H2BC4 PDHA1 SNRPB RPS3A EXOSC1 MRPS7 VPS35 DDX5 NTPCR HADHB RPL5 SUCLA2 FDFT1 PSMB7 IFI16 HCFC1 SERBP1 HSPA6 P4HB C11orf98 OLA1 PRRC2C CDC5L PTMA MAX NIPSNAP1 IK NUP153 RPF2 DNAJC9 RPS5 RPL17 SEPTIN9 SSB PPIB WDR1 MTHFD1L SLC25A6 LMNB1 SRSF9 GANAB NDUFA9 RPL24 RPS29 H4C1 ARHGEF2 PPP1CA NUDT21 SMU1 PARK7 ATP5F1A TUFM EIF4A3 EWSR1 MRPL43 HK2 RBM34 SEC23B SF3B6 GRSF1 STRBP VPS4B SETSIP RPS28 SEC13 PSIP1 PSMA2 EIF3A BAG2 PPIAL4C TCERG1 SDHB PRPF6 RPL3 TUBGCP2 HSPA1A HSPA9 COX5B RPL27 COXFA4 PRPS1 TUBG1 DDX52 WDR82 MRPS35 RPL15 ZAP70 BSG MORF4L1 HNRNPUL2 MEAF6 CHLSN LLPH CRBN NOL7 ATP5F1B DLST NDUFS2 SSBP1 MYEF2 RBIS NASP CPNE3 RPS12 MYL6 PWP1 TRIM28 RAB35 RPL32 HCLS1 RPS2 HNRNPUL1 PRPH GTF2B STAT3 RAE1 PRPF19 PHF6 TUBB4A DBN1 ACAD9 SMARCA5 MDH1 FMC1 SNRPD2 PSMB1 RAC2 TUBB1 EXOSC8 SRRM2 SND1 RBM22 STIP1 EIF2S3 HNRNPC DDX6 SNRPB2 NHP2 ERGIC1 FMNL1 BYSL PCLAF AIP RPL31 ERP44 PRPF3 PCBP2 PRKDC PCNP SSRP1 LASP1 FBL HSPD1 DDX50 LIMA1 DCXR TFRC H2AX RPL21 RPL13 COPA HP1BP3 PABPC1 SUPT16H HADH MYH14 YBX3 SART3 PGK1 ILF2 RPSA PSPC1 CNBP UPF1 IKZF1 LARS1 IARS1 H1-10 NAP1L4 PRPF4 PELO TMOD3 RTCB AASDHPPT RPL18 RPS23 RPS14 RPL34 NUMA1 RPL30 H2AZ2 PSMA5 PINX1 PSMA1 LARP4 MTHFD1 TMPO PDHB MED20 CANX PRDX3 CBX3 NSMCE3 SF3B4 HYOU1 PSMA3 PSMD8 ATP5F1C RNF2 SUCLG1 HADHA DNAJC8 HNRNPA1 ERH DNAJB11 GALK1 POLD3 COX4I1 PCBP1 RPIA CTNNBL1 DPYSL2 PSMC6 ANP32B ATXN2L RNPS1 WDR74 TSLIG3B NUP93 NUSAP1 NIFK PAM16 MRPL11 HNRNPM LDHA JPT1 SKP1 ARPC5 SAE1 HNRNPH3 GSR TARS1 MCM7 SLC25A4 CBFB MYL4 PSMD11 SNRNP70 THEMIS POLD1 IDH3B VDAC1 PSMA7 THRAP3 HNRNPA2B1 GLYR1 DDX24 SLC25A3 ACSL3 FKBP4 SAP18 PFN1 POTEE PRPF8 CALU SRP14 RPS7 SMC3 LSM8 AKR1B1 LSM6 SCCPDH EIF5 LGALS9 ARPC4 EEF1E1 CCT6A CDKN2AIP CDC73 RPL35 HMGCS1 GRAP2 PPM1B TARDBP PA2G4 XRCC6 PGAM1 RPLP2 COPS4 MRTO4 COPG2 SMC2 MATR3 NOP10 EIF3D RPL23 HNRNPA0 CCT4 RARS1 EIF3E MYH10 GNB1L RAP1GDS1 CCDC86 HSPA1L RPS15A EIF2A RBM15 SPTBN1 G6PD ENO1 CCT8 CTPS1 ECH1 NUDC PHGDH CSTF2 N4BP2 CCAR2 GSK3B MRPL58 MRPS12 SLBP HRNR EMG1 CSTA SRRT EML4 ANP32A ENSA FUBP1 DHX15 RRP9 NPM3 ACTG1 ACIN1 VBP1 ACTR2 GSTP1 ARCN1 RTRAF RBM8A GSTO1 PFKL PYM1 CPSF7 EED EEF1A2 RNH1 MRPL14 BUD31 NDUFA6 MRPL16 HSPH1 SNU13 RPL9 KARS1 STMN1 DCTN2 TIMM50 XPO5 PPP1R10 RBM39 RPRD1B RPL12 DEK NAPA PRRC2A HDAC2 NOP16 MYH9 APEX1 PRDX4 SMC1A MTDH RTF1 TIMM44 SNRPD1 PSMC4 CSTF2T PATZ1 EIF3I ARGLU1 PRMT1 CLTCL1 PFDN2 FUS PRPS2 NDUFV1 MACROH2A1 MORF4L2 RCN1 ATP5PD PBK PHB1 ARF4 ARPP19 NOLC1 CALR BANF1 RPL23A RPA1 SFPQ DDX39B EIF1B CUTC SF1 RACK1 SEPTIN6 UHRF1 C8orf33 NDUFS6 EIF3G CRIPT TUBA1C HARS2 PABPC4 WDR48 PSMC1 DDX21 NDUFS1 PLEKHA2 RPS8 SNRPA1 ENY2 DNAJA1 IDH3A RPL35A LRRC59 NUFIP2 DDB1 AAMP RPS11 NUP50 GATAD2A RPS16 ALYREF TSLIG2 ANXA5 DRG1 PARP1 ELOB PCNA TUBB2A RPS19 NSF EZR PIN4 MTA1 TRMT10C HSDL2 SET HSPBP1 JUP CAPZA1 DNAJA3 ALDH18A1 RPL10A CDC45 NPM1 EXOSC4 HPRT1 ARHGDIB ARF5 APOL2 CSNK2B BCLAF1 PAICS CC2D1A RPL19 CLPB DDA1 MAD2L1 MRPL27 DNAJC10 CHD4 GRB2 ATAD3A RPS4X SH3BGRL SH2D1A LRPPRC FBLL1 ARHGDIA NDUFA7 WBP11 PLRG1 MCMBP PABPN1 CS POLR2B DHX9 XPO1 CD2AP SART1 ILF3 F5 G3BP1 RAB7A SIVA1 RO60 TAF15 SFN NIP7 MAPK1 PDIA3 MARS1 EIF4E RUVBL2 PRKRA DNAJC7 HMGB3 RPS27L KRR1 NHERF1 LSM14A PPP6C SNRPD3 EXOSC9 PDCD10 RRP1B FKBP5 VIM GMPPB SF3A1 CENPV ADA GLUD2 NDUFV3 ZNF207 PPP2R2A CHAF1B HNRNPCL3 CASP14 FUBP3 WIPF1 LMNB2 RPL8 UBXN1 DHCR24 NAT10 CCDC124 ASF1A APMAP IDH2 RPL26 RANBP1 DHX33 LCP1 SLX9 SNRPA DSP NSUN2 RPL14 VASP GMPS EIF5A EIF4B CHCHD3 U2AF1 EXOSC6 EIF2S1 FLNA EIF2B1 WDR77 YBX1 RPS15 GTF2I ADSL G3BP2 ANXA1 MRPS18B AGPS ARPC1B MSH6 LIG3 HNRNPDL USP7 MRPL18 RPL11 PSMC2 THOC3 RUNX1 GRWD1 HNRNPU ELAVL1 ZFP91 EIF3CL MCM3 HSPA14 GFPT1 WDR18 PSMB2 YARS1 RPS17 MSH2 RUVBL1 NUP37 MKI67 TRIM25 PPP2CB PRKCSH ADAR IMPDH2 RPL3L CPSF3 CDK5 RBM4 TPM3 NSFL1C NDUFA10 COX6C DNAJB1 PSMD3 RCN2 XRN2 H1-3 API5 PSMA4 HTATSF1 PDS5A RFC4 HNRNPD STEEP1 NUCLEOLIN UCK2 FEN1 WDR5 RPN1 RFC5 H3-7 CALM2 YTHDF2 GNAI3 DARS1 IPO7 MSI2 NUB1 ZC3HAV1 RBM14 SRSF7 SUB1 PDIA4 U2AF2 RFC3 ZRANB2 SMARCC2 DLD RAN UBA1 UBTF PFKM MRPS28 FABP5 SRSF1 GART AHCY TOMM34 RPL36A RPLP0 METAP2 COPB1 COPB2 MYO18A STRAP PSME2 PFDN6 HAT1 HDGF UNG USP39 COPG1 CNOT9 PITPNB RPL27A METAP1 DERPC RPS18 RAB11A CAND1 DDX3X TPX2 ABCE1 CDV3 RPS9 ANXA6 PSMD1 MYL6B RPL36 DDX18 EIF4E2 HSP90B1 ZNF22 KHSRP ARPC2 LSM4 HNRNPL DSC1 NAA50 HMGA1 PRDX2 CHTOP ECHDC1 ALDOA RPL7 PSMD9 WAS MYL12A RSL1D1 DDX39A HSPA4 EIF6 EIF4G1 NUP155 PPT1 HNRNPA1L2 SF3B1 HNRNPK RPL10 ASS1 IKZF2 SRSF3 CAPZA2 CLPX H1-5 DECR1 MAT2A RPS20 SERF2 NONO HNRNPF ZBED3 LCK HDAC1 RPL18A ARPC3 ACTN4 PRMT5 RCC1 YWHAG SRP72 NACA TCOF1 PGAM5 NOP56 SNRNP40 RALY MAGOH VPS4A SMC4 TOP2B NMT1 PPA1 RPS4Y1 RBM17 PPIH MRPS26 TRIP13 TUBA1A IKZF3 ABCF2 ZFR COPE ATIC XRCC5 PSMD12 PSMD6 HSP90AA1 NOP14 SKIC8 FYB1 SYNJ2 RPL28 MRPS23 DDX17 EEF1D PDAP1 PPP1CB MCTS1 EBNA1BP2 CLTA RPL37A EFTUD2 PFKP FARSA PUF60 PPP2R1A SRP54 PPIL1 PHB2 ACLY EIF4G2 ZNF346 SYNCRIP HSPA8 UMPS STAU1 NXF1 MAP7D3 CNP POLR2E ACTL6A SEPTIN7 NOP58 GOT2 GDI2 YWHAZ DAZAP1 SMNDC1 CLTC PTBP1 TFAM TALDO1 EEF1G SNRNP200 NDUFS3 SMARCE1 MTA2 MCRIP1 CTSD PPP1CC RPS10 NUP98 RPL7A RCC2 MTREX PEBP1 GSPT1 VARS1 SRM MSN EIF2S2 CORO1A MYO1G CFAP20 VCP CPNE1 SEH1L RBM3 CPSF6 NUBP2 DSG1 EXOSC2 HNRNPA3 SRPRB PSMD7 NAP1L1 MBNL1 ACSL4 UBAP2L KHDRBS1 CCT5 TCP1 PSMC3 RPS26 HSP90AB1 PAFAH1B1 NOP2 GLUD1 RBBP7 ACTR3 SRP68 KDM1A HSD17B4 SRPK1 EIF3B CDC37 HNRNPAB CSNK2A3 VAT1 IGF2BP3 GAR1 NARS1 RFC2 CSDE1 EPRS1 MAPRE1 CWC15 NME1 STK39 TRIR TRMT112 HSD17B10 SNW1 RPS25 MRGBP PSMD2 USP5 VRK1 NDUFAF3 AIFM1 OXSR1 YWHAB PBDC1 RPL6 TPM4 TOP2A DYNC1H1 MDH2 RAVER1 EIF4H EDF1 RAP1B RBM28 CACYBP TMX1 SLC25A5 SF3B3 TERF2IP CDK1 RPS21 CCT7 AK2 LDHB PGD DDX46 TUBA3C PSMC5 GFM1 PHF5A DKC1 KNOP1 DDX23 POTEJ CFL1 RBMX BCAT1 TKT PNN CAT GPI RPS24 HSPA5 SRSF6 DYNC1I2 CTBP2 TOP1 PKM TCEA1 HMGB2 FAM120A KPNA2 MCM4
